Gene lists read by software from the paper's tables and supplementary files (Rummagene). Names were converted to human gene symbols, whatever the organism studied; row order is not kept.

Genes (5): ATP7B, ATP2A2, MT-ATP8, ATP7A, ATP2A1
Column: ppat.1010438.s004.xlsx-Sheet1-Unnamed_2
Caption: pathway. N.a: Not assessed. Accession numbers of all putative orthologs genes are included in **S1 Table**  Gene accession numbers of the homologs of the studied genes within the Apicomplexa phylum.(XLSX)  Click here for additional data file

Paper: PMC8982854
